Source: Rummagene, which extracts columns of genes from supplementary tables. Genes are given as human symbols even where the study used another organism, and not in the table's order.

Genes (149): MX1, UBASH3A, SCAF4, RBM11, S100B, PCNT, COL6A2, KRTAP7-1, LRRC3, TIAM1, COL18A1, SIM2, MIS18A, SUMO3, APP, FTCD, PSMG1, HEMK2, EVA1C, ERG, LCA5L, TMPRSS15, KRTAP13-2, NRIP1, YBEY, CLIC6, ADAMTS1, RIPK4, TTC3, HUNK, GET1-SH3BGR, BRWD1, LIPI, KRTAP10-6, CLDN17, TFF1, MCM3AP, TFF2, HSF2BP, ZBTB21, SOD1, TSPEAR, KRTAP27-1, PRMT2, FAM3B, ADARB1, URB1, MORC3, DSCAM, CCT8, IFNGR2, MRPL39, AIRE, POFUT2, SYNJ1, UBE2G2, SLC5A3, BACH1, TMEM50B, LSS, MRAP, RCAN1, TMPRSS2, PRDM15, PKNOX1, VPS26C, CLDN14, KRTAP26-1, BACE2, DNAJC28, AGPAT3, RUNX1, SLX9, RSPH1, IFNAR2, PIGP, BTG3, CBR3, HLCS, CRYZL1, KCNJ6, SETD4, ATP5PF, CBR1, CHODL, KRTAP8-1, ITSN1, DYRK1A, SLC37A1, EPCIP, C2CD2, KRTAP15-1, RIPPLY3, GART, OLIG2, ITGB2, IFNAR1, KRTAP11-1, KRTAP24-1, ABCG1, KRTAP13-3, WDR4, CLDN8, USP16, PAXBP1, SAMSN1, PTTG1IP, RRP1, CSTB, RWDD2B, SLC19A1, HMGN1, SON, GABPA, CYYR1, PCBP3, TFF3, TMPRSS3, KRTAP10-4, HSPA13, C21orf58, RRP1B, DONSON, PDE9A, TRPM2, NDUFV3, PFKL, KCNJ15, JAM2, GRIK1, PDXK, ADAMTS5, MRPS6, KCNE2, COL6A1, USP25, CFAP298-TCP10L, CHAF1B, CFAP410, ETS2, DIP2A, NCAM2, OLIG1, SPATC1L, LTN1, DOP1B, UMODL1, B3GALT5, C21orf91
Column: 335_2021_9930_MOESM1_ESM.xls-Aneuploid_models-Human_gene_name; 335_2021_9930_MOESM1_ESM.xls-Aneuploid_models-Gene_stable_ID
Caption: Supplementary file1 (XLS 527 KB)Supplementary Table 1, the gene content of triplicated regions in aneuploid mouse models of Down syndrome

Paper: PMC8913467
